Paper: PMC6599264
Gene lists read by software from the paper's tables and supplementary files (Rummagene). Names were converted to human gene symbols, whatever the organism studied; row order is not kept.

Column: 13195_2019_Article_513.nxml--Symbol
Caption: Proteins that were exclusively detected in AD or non-AD extracts were also examined (Table **2**)  Proteins found exclusively in AD extracts and proteins found exclusively in non-AD extractsA) Proteins found exclusively in AD extractsANXA5HIST1H2BKANXA2DNAH11HIST1H2BAXRCC5APOECFAP43RNF213RPL4HBBMAPTNME1-NME2PIK3R2SEPT2SYNE2CCDC171CD9CFAP47DHHEFHBESRP1IQSEC2LRP1BMAGMARCH1MYBPC3NME1ODF2PLPPR4PLXNC1SCUBE1SLC12A6TGFBIB) Proteins found exclusively in non-AD extractsFN1LAMA5ATP5F1BDNAH12ACTN1ARHGEF26CEP152CFL1CNTN1CWC25DIO3GDI1
Genes (45): FN1 IQSEC2 CWC25 DNAH12 HBB MYBPC3 CFL1 NME1 ESRP1 APOE CFAP43 CD9 SLC12A6 MARCHF1 CCDC171 NME1-NME2 SCUBE1 SYNE2 XRCC5 RPL4 TGFBI EFHB CEP152 ANXA2 DNAH11 CNTN1 H2BC12 DIO3 GDI1 MAG PIK3R2 H2BC1 LRP1B ANXA5 ATP5F1B LAMA5 MAPT CFAP47 PLXNC1 ODF2 ARHGEF26 DHH ACTN1 RNF213 PLPPR4
